Paper: PMC10188538
Source: Rummagene, which extracts columns of genes from supplementary tables. Genes are given as human symbols even where the study used another organism, and not in the table's order.

Column: 41419_2023_5849_MOESM1_ESM.xlsx-KOvsWT-Gene_name
Caption: Dataset 1
Genes (440): ABI2 ABLIM1 ACACA ACIN1 ACSL4 ACTN4 ADD1 ADGRL2 AFAP1L2 AFF1 AHNAK AJUBA AKAP13 ALG5 ALS2 AMFR ANKRD11 ANKRD17 ANKS4B ANLN ANO1 AP1AR AP3B2 AP3D1 ARFGAP1 ARFIP1 ARHGAP12 ARHGEF2 ARID1A ARID3A ARID5B ARPC5L ASPM ATF2 ATF7IP ATL1 ATP13A3 ATRX ATXN7L2 BAIAP2L2 BAZ1B BCL11A BCL9L BET1L BRF2 BRSK2 BSN C1orf116 CABIN1 CACNB3 CAMK2D CANX CARD9 CARMIL2 CASK CCNYL1 CCZ1 CDC20 CDC42BPA CDC42EP1 CDC42EP4 CDCA3 CDK11A CDK5RAP2 CDS2 CEP131 CERS5 CGN CHD2 CHEK2 CHGA CHGB CHMP7 CHORDC1 CILK1 CISH CKAP2 CLIP2 CLN6 CPLX2 CPSF7 CRACD CRMP1 CTCF CTNNA1 CTNND1 CTR9 CTTN DACH1 DAPK1 DBN1 DBNL DCBLD2 DCHS1 DCUN1D5 DDB2 DDX20 DEPDC1 DHCR7 DIDO1 DLGAP1 DMTN DNM1 DNMT1 DOCK4 DOCK6 DOCK9 DPYSL3 DSP DTL DYRK1A ECT2 EEF2K EIF2A EIF3A EIF4EBP2 EIF4G1 EIF5B ELF1 EMD EPB41 EPB41L1 EPB41L2 EPB41L4A EPN1 EPPK1 EPS8 EPS8L3 ERGIC3 ERMP1 EXPH5 FAM117B FAM133B FAM76B FANCD2 FARP1 FERMT2 FGF13 FGFR4 FIP1L1 FKBP15 FMNL1 FNDC3A FOXA2 FTH1 FUNDC2 GABARAPL2 GALNT7 GDAP1 GJB1 GLI3 GOLGA1 GOLGA4 GOLIM4 GPALPP1 GPATCH8 GPRIN1 GPSM2 GRAMD2B GRIP2 GSE1 H1-4 H2AX H4C1 HDAC7 HDGFL2 HELLS HLA-A HLCS HMGA1 HMGA2 HMGCS1 HNF1A HNF4A HNRNPA1 HNRNPM HOXD9 HSPH1 IGF2R INPP5D IQSEC1 IRS2 ITGB4 IWS1 JPH1 KANK2 KANSL1 KATNA1 KCTD3 KIAA1217 KIF15 KIF1A KIF1C KIF21A KIF26A KIZ KLC1 KLF3 KMT2B KMT2C KPNA3 LAD1 LASP1 LEO1 LHX5 LIMD2 LLGL2 LMNA LMNB1 LMO7 LRFN4 LUC7L LZTS2 MADD MAGEC2 MAGI1 MAP1B MAP3K20 MAP4 MAPRE1 MAPRE2 MARCKSL1 MATR3 MCM2 MCTP1 MDC1 MEPCE MISP MISP3 MKI67 MLF2 MLLT6 MPHOSPH8 MST1R MSX2 MTDH MXRA7 MYO15B NAB2 NASP NAV1 NCAM1 NCAPG NEK3 NES NF1 NFAT5 NFIB NFIC NGFR NIPBL NKD1 NMNAT1 NOM1 NONO NOP2 NTSR1 OSBPL3 OSBPL5 OXR1 PAK2 PAK4 PALM PCM1 PCYT1B PDCD4 PDLIM2 PDS5B PDZD2 PFKFB3 PGAM1 PGM1 PHLDB1 PHLDB2 PIEZO1 PKP2 PKP3 PLCG1 PLEK2 PLEKHA7 PLEKHG3 PNN POF1B POGZ PPAN PPFIA1 PPFIA3 PPFIBP1 PPP1R12A PPP1R2 PPP2R5D PRAG1 PRKAA2 PRKD3 PRKDC PROX1 PRPF40A PRPF40B PSMA5 PSMD8 PSMG1 PTPRZ1 PTS RABGAP1 RABL6 RAD50 RALGAPA1 RANBP1 RANBP2 RASSF6 RB1 RBM14 RBM20 RBM26 RGPD5 RHBDD1 RHBDF2 RIF1 RIMS2 RNF13 RNF213 ROBO1 RPL13 RPL14 RPL34 RPP25 RPS6KA1 RPS6KA3 RRAGD RRP1B RSF1 RSRP1 RTN4 RUBCN RUNX2 S100A3 SACK1G SAFB2 SCAF11 SCAF4 SCAMP3 SCHIP1 SCRIB SCRT1 SENP7 SEPTIN4 SEPTIN9 SERBP1 SH3KBP1 SIPA1L3 SKP1 SLC16A1 SLC1A5 SLC2A1 SLC2A3 SLC35G2 SLC38A1 SLC39A10 SLC44A2 SLC4A8 SLC7A4 SMARCA1 SMARCA4 SMTN SON SORBS2 SPAG9 SPEN SPIN1 SPN SQSTM1 SREK1 SRP72 SRRM1 SRRM3 SRRT SRSF4 STIM1 STK10 STMN1 STX12 STX1A STX7 STXBP1 SYN1 TAF1D TBC1D5 TBX3 TCOF1 TET2 TGFB1I1 TGOLN2 THRAP3 TJP2 TJP3 TLK2 TMEM109 TMEM163 TMF1 TMOD3 TMX2 TPD52L1 TPI1 TRIM2 TRIM28 TRIOBP TSSC4 TUBA1B TXLNG U2SURP UCK2 USP22 USP5 VGF VIL1 VIM WASHC2A WASL WDR4 WDR44 WEE1 WFS1 WNK1 YBX1 YJU2 ZBTB21 ZC3H14 ZC3H18 ZC3H4 ZCCHC8 ZDHHC20 ZFHX3 ZMYND11 ZMYND8 ZNF292 ZNF318 ZNF462 ZNF507 ZNF638 ZNF813
